Paper: PMC4759560
Gene lists read by software from the paper's tables and supplementary files (Rummagene). Names were converted to human gene symbols, whatever the organism studied; row order is not kept.

Column: srep21337.nxml--Gene
Caption: (STAR, ACE, CYP19A1, CYP1B1, CRHBP, HPGD, and VIP) significantly changed in the qPCR assessment (**Table 2**)  qPCR array confirmation of adult female gonad tissueSTARACECYP19A1CYP1B1CRHBPHPGDVIP
Genes (7): CYP1B1, VIP, STAR, CRHBP, HPGD, CYP19A1, ACE
